Paper: PMC11362842
Gene lists read by software from the paper's tables and supplementary files (Rummagene). Names were converted to human gene symbols, whatever the organism studied; row order is not kept.

Column: 93606.nxml-Table_2-Gene
Genes (6): GCKR, HSD17B13, MBOAT7, MERTK, PNPLA3, TM6SF2
